Paper: PMC4231475
Gene lists read by software from the paper's tables and supplementary files (Rummagene). Names were converted to human gene symbols, whatever the organism studied; row order is not kept.

Column: 1471-2369-14-234.nxml--Fraction; 1471-2369-14-234.nxml--Unnamed_2
Caption: A single regression analysis showed that gender was associated with total cholesterol level (p=0.003**5**)  Icodextrin use correlated with cholesterol proportions in lipoprotein fractionsFractionF1F2F3F4F5F6F7F8F9F10F11F12F13F14F15F16F17F18F19F20
Genes (11): ATP5PF F10 F11 F12 F2 F3 F5 F7 F8 F9 MAMLD1
